Paper: PMC2518564
Gene lists read by software from the paper's tables and supplementary files (Rummagene). Names were converted to human gene symbols, whatever the organism studied; row order is not kept.

Column: 1471-2407-8-219.nxml--Gene
Caption: PIASx, BRCA**1**  p-values of the One-way ANOVA (Parametric) testAIB1CBPMAKBRCA1B-cateninCyclin D1GelsolinProhibitinJMJD1AJMJD2CBAG-1LPIASxPAK6MAGE11AIB3ARA24
Genes (9): NCOA6 BRCA1 MAGEA11 NCOA3 KDM4C KDM3A MAK PAK6 RAN
